Paper: PMC7518891 (part 2 of 3)
Source: Rummagene, which extracts columns of genes from supplementary tables. Genes are given as human symbols even where the study used another organism, and not in the table's order.

Column: elife-58374-supp1.xlsm-0_585_3D_5days-Symbol_1
Genes (794): A2M, A2ML1, AADAT, AARD, ABCA12, ABCA13, ABCC3, ABCG1, ABHD16A, ABI3BP, ABTB3, ACAT2, ACO1, ACOT11, ACOX2, ACP5, ACSF2, ACSL5, ACTN2, ADAM11, ADAM12, ADAM15, ADAM23, ADAMTS1, ADAMTS18, ADAMTS4, ADAMTS7, ADAMTSL5, ADCY3, ADGRG7, ADIRF, AGAP2, AGFG2, AGPAT4, AGR2, AHRR, ALDH1A3, ALDH3B1, ALS2CL, AMIGO1, AMIGO2, AMY2B, ANK2, ANKRD1, ANKRD13B, ANKRD18B, ANKRD29, ANO4, ANO8, ANTXRL, ANXA8, ANXA8L1, ANXA9, AOC1, AOC2, AP1S2, APOBEC3G, APOL3, APOL4, APOLD1, AQP1, AR, ARC, ARHGAP23, ARHGAP4, ARHGEF19, ARHGEF25, ARHGEF39, ARK2C, ARMH1, ARMH4, ARNT2, ARPC1B, ARRB1, ARSG, ASTN1, ATAT1, ATF3, ATP10B, B2M, B3GNT8, B4GALNT4, BAIAP2L2, BBOF1, BCAS1, BCL2, BCL2L2-PABPN1, BDH2, BDKRB2, BEX2, BGN, BHLHE40, BIRC3, BMERB1, BMF, BMP2, BMPER, BPI, BRSK2, C1QTNF6, C21orf91, C2orf15, C2orf81, C3, C6orf141, CA6, CACNB3, CADM4, CALML5, CAMP, CAPN12, CARMIL3, CASTOR2, CBX2, CBX7, CCDC112, CCDC18, CCDC40, CCL20, CCNJ, CD14, CD24, CD274, CD302, CD59, CD82, CD96, CDH2, CDH24, CDHR2, CDK5R1, CDKN1C, CDKN2D, CDKN3, CDR2L, CEACAM5, CEACAM6, CENPE, CENPV, CEP162, CEP68, CERCAM, CFAP263, CFAP65, CFAP73, CHI3L2, CHML, CHRM1, CHRNB2, CHRNE, CIROZ, CLDN10, CLDN9, CLGN, CLMP, CMTM3, COBLL1, COL12A1, COL1A1, COL27A1, COL28A1, COL4A1, COL5A2, COL6A6, COLQ, COMTD1, COPZ2, CPM, CPVL, CRACD, CREG1, CRHR1, CRISPLD2, CRTAM, CSF1, CSPG5, CSTA, CTSL, CTTNBP2NL, CTXN1, CXCL3, CXCL8, CXCR4, CYB5R2, CYP2E1, CYRIA, CYTH2, DAPK2, DBN1, DCLK1, DCX, DDAH2, DDX19B, DDX47, DENND2B, DENND2D, DHCR24, DHRS2, DHRS3, DHRS9, DLL1, DNAAF1, DNAAF3, DNAH7, DNAI1, DNAJC22, DNASE1L2, DOCK2, DOCK8, DPYD, DRAM1, DRAXIN, DRC3, DRC9, EBP, EDAR, EDIL3, EDN1, EFEMP1, EFNB3, EFR3B, EGF, EGFL7, EGR2, EHBP1L1, EIF4EBP1, ELAVL2, EML2, ENG, ENPP1, ENPP5, ENTPD2, ENTPD8, EPHB1, EPHB6, EVL, EXTL1, F2R, F5, F8A1, FADS1, FAM107A, FAM114A1, FAM117B, FAM171A1, FAM171A2, FAM180B, FAM221B, FAM227A, FAM241A, FAM3D, FANK1, FAS, FAT2, FBLN2, FBN3, FBRSL1, FBXO15, FBXO2, FCRLA, FDFT1, FEZ1, FGF13, FGF2, FGF8, FGF9, FGFBP1, FHAD1, FIBCD1, FKBP7, FLNA, FLRT2, FOXA3, FOXD3, FRAT2, FRS3, FSD1L, FUT3, FXYD5, FYN, FZD2, GAL3ST4, GALNT14, GAS2, GAS7, GASK1B, GCHFR, GCNT3, GDF11, GDPD2, GEM, GFI1, GJA5, GJB4, GJB7, GLI2, GLT1D1, GNAT2, GNG3, GNG4, GNG7, GOLGA6L9, GPC2, GPR137C, GPR3, GPRC5A, GPRC5B, GPT, GRB10, GRK5, GRM4, GSTA1, GTF2H2, GTF2IRD2B, GUSB, H2AC20, H2BC18, H2BC21, H3C7, HBG2, HCN4, HERC5, HES6, HES7, HEXB, HEY1, HFE, HGFAC, HIC2, HILPDA, HIP1, HLA-B, HLA-C, HLA-F, HMGB3, HNRNPA1L2, HOMER3, HOXC9, HP, HSD11B1L, HSD11B2, HSD17B14, HSD17B2, HSD17B8, HSH2D, ICAM1, IFI35, IGSF9, IKZF3, IL13, IL13RA2, IL20RB, IL22RA2, IL4R, INSIG1, IQCN, IRAK2, IRF1, ITGA1, ITGA3, ITGA7, ITGB5, IVL, JADE2, KALRN, KCNMB4, KDM7A, KIAA1549L, KIAA1755, KIDINS220, KIF12, KIF27, KIF3C, KITLG, KLF12, KLF13, KLF4, KLF7, KLHDC7A, KLHL23, KLHL31, KLHL7, KRT19, KRT79, KYNU, L3MBTL3, LAMA3, LAMA4, LBH, LCA5L, LCE2A, LCN2, LDLR, LGALS9, LGALS9B, LGALS9C, LIME1, LINGO2, LIPG, LOXL3, LOXL4, LPAR5, LRFN1, LRG1, LRRC17, LRRC27, LRRC34, LRRC49, LSS, LTK, LXN, LYN, LYZ, MAB21L4, MACROH2A2, MAD2L2, MAFB, MAN1C1, MAP2K6, MAP3K12, MAP3K5, MAPK4, MARCKSL1, MAST1, MATCAP1, MB21D2, MCF2L, MDK, MEIS3, MELTF, MEMO1, MERTK, METRN, MEX3A, MEX3B, MEX3D, MFSD2A, MGAT5B, MICAL1, MILR1, MLKL, MMP1, MMP11, MMP15, MMP2, MMP7, MMP9, MPP1, MPP2, MRGPRX3, MSMO1, MST1, MTURN, MVK, MYH15, MYO7A, MYRFL, NATD1, NCALD, NCEH1, NDRG4, NEK10, NELL2, NEURL3, NHLRC4, NID1, NKAIN1, NLGN3, NMB, NMU, NOMO2, NOTCH4, NR4A2, NREP, NRGN, NRL, NSG1, NWD1, OAS1, OAS3, ODF2L, OLFM2, OLFML2A, OPTN, OSM, PACC1, PADI1, PADI3, PALD1, PAPPA, PAPSS2, PARD6G, PARM1, PC, PCDHA4, PCDHB2, PCDHGB1, PCDHGB2, PCMTD2, PCSK5, PDE11A, PDE1C, PDE7A, PDGFRL, PDZD4, PDZK1IP1, PECAM1, PGM2L1, PI3, PIERCE1, PIGR, PIK3AP1, PJVK, PLA2G4F, PLA2R1, PLAAT3, PLAAT4, PLCG1, PLCG2, PLCH2, PLEKHA4, PLEKHG2, PLEKHO1, PLEKHO2, PLIN4, PLPP3, PLXNA2, PNPLA3, POLR2J3, PON3, POPDC3, POU6F1, PPP1R15A, PRELP, PROCR, PROM2, PROX1, PRR4, PRRT1, PRSS12, PRSS21, PRSS23, PRSS27, PRSS33, PRTG, PSCA, PSMB10, PSMB9, PSTPIP1, PTCH2, PTGES, PTN, QRICH2, RAB26, RAB43, RAB44, RAET1E, RAPGEF3, RARRES1, RASL11A, RASSF2, RASSF5, RCOR2, RDH5, RELB, RGL1, RGS9, RHBDL2, RHOBTB1, RHOF, RIMS3, RNF122, RNF144A, RORB, RORC, RPL41, RPS6KA2, RRAS, RSPO3, RTN1, RTN4RL1, S100A1, S100A14, S100A9, S100P, S1PR5, SAA1, SAA2, SALL2, SAMD14, SBK1, SBSN, SCAND3, SCARB1, SCD, SCNN1A, SCNN1B, SCRG1, SDK2, SECTM1, SELL, SEMA6C, SEPTIN3, SEPTIN5, SERPINA1, SERPINA3, SERPINA5, SERPINB3, SH2B3, SH2D4A, SHANK1, SHC3, SHISA2, SHISA3, SHISAL1, SHROOM1, SIX2, SKOR1, SLC13A3, SLC16A5, SLC1A3, SLC29A4, SLC2A6, SLC35E2B, SLC35F3, SLC37A2, SLC39A2, SLC45A3, SLC52A1, SLC6A14, SLC6A16, SLC9A7, SLCO2A1, SLIT2, SLIT3, SLPI, SMARCD3, SMCO4, SMIM3, SMOC1, SMOX, SNCA, SNCG, SNED1, SNTA1, SNTB1, SOCS2, SOCS3, SOX11, SP6, SPAG1, SPAG17, SPATA12, SPC24, SPOCK1, SPRR1A, SPRY3, SREBF2, SRPX2, SSUH2, ST8SIA5, ST8SIA6, STARD4, STK31, STK38L, STK39, STOM, STX19, STYK1, SULT1A1, SWT1, SYNPO2, SYT11, SYTL2, TAP1, TAP2, TAPBPL, TAS2R50, TBC1D10C, TBC1D19, TBC1D8B, TCF3, TCN1, TEAD2, TENM4, TENT5A, TET1, TFCP2L1, TFPI, TG, TGFBI, TGFBR3, TGIF2, TGM1, TGM2, TGM5, THBS2, THSD7A, TIA1, TIMP1, TK1, TLCD5, TLR1, TLR3, TMEM238, TMEM40, TMEM59L, TMEM86A, TMEM98, TMOD1, TMPRSS2, TMSB15A, TMTC4, TNFAIP2, TNFSF10, TNFSF14, TNFSF15, TNIP3, TNS1, TOR4A, TOX, TP53I11, TRAF1, TREM1, TRIM14, TRIM31, TRIM36, TRIM71, TRPV2, TSHZ2, TSNAXIP1, TSPAN1, TSPYL4, TUBA1A, TUBB3, TUBB4A, UBA7, USP49, VASH2, VIPR1, VSIR, WDR19, WNT2B, WNT6, YPEL1, ZBED3, ZBTB26, ZBTB39, ZBTB7C, ZC3H12A, ZC4H2, ZDHHC14, ZFHX2, ZFP37, ZFTA, ZG16B, ZKSCAN3, ZNF10, ZNF124, ZNF184, ZNF19, ZNF195, ZNF23, ZNF250, ZNF254, ZNF260, ZNF286A, ZNF322, ZNF333, ZNF358, ZNF385D, ZNF391, ZNF419, ZNF516, ZNF519, ZNF547, ZNF613, ZNF627, ZNF670, ZNF708, ZNF711, ZNF713, ZNF74, ZNF749, ZNF780B, ZNF789, ZNF8, ZNF821, ZNF84, ZNF891, ZSCAN2, ZSCAN23, ZSCAN5A, ZSCAN9

Column: elife-58374-supp1.xlsm-0_585_3D_5days-SEPT5
Genes (179): ABCG1, ACTN2, ADAM12, ADAMTS4, ADAMTS7, AGFG2, ALDH3B1, ALS2CL, ANO8, ARHGEF19, ARHGEF25, ARMH4, ARNT2, ATAT1, B4GALNT4, BAIAP2L2, BDH2, BMERB1, BMF, C2orf81, CACNB3, CADM4, CALML5, CAPN12, CBX2, CCDC40, CCNJ, CD14, CDH2, CDKN1C, CDR2L, CENPV, CHRM1, CMTM3, COMTD1, CRACD, CRISPLD2, CTXN1, CYTH2, DBN1, DDAH2, DNAJC22, DRAXIN, EFNB3, EFR3B, EML2, EVL, F2R, FAM171A1, FAM171A2, FAM227A, FAM3D, FBXO15, FGF9, FGFBP1, FKBP7, FUT3, FYN, FZD2, GNG4, GPC2, GPRC5A, GRB10, HCN4, HES7, HOXC9, HSD17B8, IFI35, IGSF9, INSIG1, IVL, KALRN, KCNMB4, KIAA1755, KIF3C, KLHDC7A, KLHL7, LBH, LGALS9, LIPG, LRRC17, LRRC27, MACROH2A2, MAFB, MAP3K12, MAPK4, MARCKSL1, MAST1, MATCAP1, MCF2L, MDK, MEIS3, MEX3A, MEX3B, MEX3D, MGAT5B, MICAL1, MMP11, MMP15, MMP2, MST1, NCEH1, NDRG4, NELL2, NREP, NSG1, OLFM2, PACC1, PAPPA, PARD6G, PCDHB2, PCDHGB1, PCDHGB2, PDE7A, PDZD4, PIERCE1, PLA2G4F, PLCG1, PLCG2, PLEKHA4, PLEKHO1, PPP1R15A, PRSS23, PTGES, QRICH2, RAB26, RAET1E, RASSF2, RCOR2, RGL1, RHOBTB1, RHOF, RNF122, RNF144A, RRAS, S100A14, SALL2, SBK1, SEMA6C, SEPTIN3, SH2D4A, SLC29A4, SLC6A16, SMARCD3, SMOX, SOX11, SPRR1A, STK38L, SWT1, TAP2, TCF3, TEAD2, TGIF2, TGM2, TGM5, THSD7A, TMEM59L, TMEM86A, TMEM98, TMSB15A, TOX, TP53I11, TUBA1A, TUBB3, TUBB4A, VSIR, WNT6, YPEL1, ZBED3, ZC4H2, ZFHX2, ZFTA, ZNF250, ZNF358, ZNF627, ZNF74, ZNF821, ZSCAN2, ZSCAN9

Column: elife-58374-supp1.xlsm-1_585_3D_5days-Symbol
Genes (142): ACTN2, ADAMTS18, ADAMTS7, ANKRD1, ANO4, APOL3, APOL4, ARC, ARMH4, ASTN1, BCL2L2-PABPN1, BGN, BMF, BMPER, CA6, CCL20, CDHR2, CFAP65, CHRM1, CHRNB2, CHRNE, CIROZ, CLDN10, COL6A6, CRHR1, CRTAM, DCLK1, DNAAF1, DNAI1, DRAXIN, EDAR, EDIL3, EFR3B, ELAVL2, F2R, F5, FAM107A, FAM171A2, FAM180B, FBLN2, FCRLA, FEZ1, FGF8, FGF9, FOXA3, FOXD3, FYN, GAL3ST4, GALNT14, GAS2, GAS7, GDPD2, GJB7, GLI2, GLT1D1, GNAT2, GNG3, GPC2, GRM4, GSTA1, H3C7, HBG2, HCN4, HERC5, HGFAC, HSD17B14, IKZF3, IL13, IL22RA2, KALRN, KCNMB4, KIF12, KRT79, LBH, LCE2A, LRRC17, LTK, MAPK4, MCF2L, MEIS3, MERTK, MEX3A, MEX3B, MGAT5B, MMP1, MMP11, MMP9, MRGPRX3, NDRG4, NELL2, NHLRC4, NID1, NKAIN1, NREP, OLFM2, OLFML2A, OSM, PALD1, PIGR, PLA2G4F, PLAAT4, PLEKHO1, PSTPIP1, RAB44, RASSF2, RORB, RSPO3, SAA1, SAMD14, SBK1, SDK2, SHANK1, SHISA3, SHISAL1, SLC29A4, SLC6A16, SLCO2A1, SNED1, SOX11, SPATA12, SSUH2, ST8SIA5, ST8SIA6, STK31, SYT11, TAS2R50, TBC1D10C, THSD7A, TMSB15A, TNFSF14, TNIP3, TOX, TRAF1, TREM1, TRIM71, TRPV2, TUBA1A, TUBB3, TUBB4A, WNT6, YPEL1, ZG16B

Column: elife-58374-supp1.xlsm-Common_in_3D_0_585-Unnamed_4; elife-58374-supp1.xlsm-Common_in_3D_0_585-Unnamed_7; elife-58374-supp1.xlsm-Common_in_all_3_datasets_0_585-Unnamed_11
Genes (493): A2M, A2ML1, AADAT, AARD, ABCA12, ABCC3, ABCG1, ACAT2, ACO1, ACOX2, ACSL5, ACTN2, ADAM11, ADAM12, ADAM15, ADAM23, ADAMTS1, ADAMTS18, ADAMTS4, ADAMTS7, ADCY3, AGAP2, AGFG2, AGPAT4, AGR2, AHRR, ALDH1A3, ALDH3B1, ALS2CL, AMIGO1, AMY2B, ANKRD1, ANKRD13B, ANKRD18B, ANO8, ANXA9, AOC2, APOL3, APOL4, AR, ARHGAP23, ARHGAP4, ARHGEF19, ARHGEF25, ARHGEF39, ARMH4, ARNT2, ATAT1, ATF3, B4GALNT4, BAIAP2L2, BCAS1, BDH2, BDKRB2, BIRC3, BMERB1, BMF, BPI, BRSK2, C1QTNF6, C2orf81, C3, C6orf141, CACNB3, CADM4, CALML5, CAPN12, CARMIL3, CBX2, CCDC112, CCDC18, CCDC40, CCNJ, CD14, CD274, CDH2, CDH24, CDK5R1, CDKN1C, CDKN2D, CDKN3, CDR2L, CEACAM5, CEACAM6, CENPE, CENPV, CFAP263, CFAP65, CHRM1, CHRNB2, CHRNE, CLGN, CLMP, CMTM3, COBLL1, COL1A1, COL4A1, COL5A2, COMTD1, CPVL, CRACD, CREG1, CRHR1, CRISPLD2, CRTAM, CSF1, CSTA, CTXN1, CYRIA, CYTH2, DAPK2, DBN1, DCLK1, DCX, DDAH2, DENND2D, DHCR24, DHRS9, DLL1, DNAAF1, DNAAF3, DNAH7, DNAI1, DNAJC22, DOCK8, DPYD, DRAXIN, DRC3, DRC9, EBP, EDAR, EDIL3, EFEMP1, EFNB3, EFR3B, EGF, EGR2, ELAVL2, EML2, ENG, ENTPD2, ENTPD8, EPHB1, EPHB6, EVL, F2R, F8A1, FADS1, FAM114A1, FAM117B, FAM171A1, FAM171A2, FAM227A, FAM3D, FANK1, FAS, FBLN2, FBRSL1, FBXO15, FCRLA, FDFT1, FGF13, FGF2, FGF9, FGFBP1, FKBP7, FLNA, FLRT2, FUT3, FXYD5, FYN, FZD2, GAL3ST4, GCHFR, GCNT3, GDF11, GJA5, GLI2, GLT1D1, GNAT2, GNG4, GNG7, GPC2, GPRC5A, GPRC5B, GRB10, GRM4, H2BC18, H2BC21, HBG2, HCN4, HES7, HEXB, HEY1, HFE, HGFAC, HIP1, HMGB3, HNRNPA1L2, HOMER3, HOXC9, HSD17B14, HSD17B8, HSH2D, IFI35, IGSF9, IL13, IL20RB, IL4R, INSIG1, ITGA1, ITGA7, IVL, KALRN, KCNMB4, KIAA1549L, KIAA1755, KIDINS220, KIF3C, KLF13, KLF7, KLHDC7A, KLHL31, KLHL7, KRT19, KRT79, KYNU, L3MBTL3, LBH, LCE2A, LCN2, LDLR, LGALS9, LGALS9B, LGALS9C, LIPG, LPAR5, LRFN1, LRG1, LRRC17, LRRC27, LRRC49, LSS, LTK, LXN, LYZ, MAB21L4, MACROH2A2, MAD2L2, MAFB, MAP3K12, MAP3K5, MAPK4, MARCKSL1, MAST1, MATCAP1, MB21D2, MCF2L, MDK, MEIS3, MEX3A, MEX3B, MEX3D, MGAT5B, MICAL1, MILR1, MLKL, MMP11, MMP15, MMP2, MPP2, MSMO1, MST1, MTURN, MVK, MYH15, MYRFL, NCALD, NCEH1, NDRG4, NEK10, NELL2, NEURL3, NID1, NKAIN1, NLGN3, NMB, NR4A2, NREP, NSG1, NWD1, OAS1, OAS3, OLFM2, OLFML2A, PACC1, PADI1, PADI3, PALD1, PAPPA, PARD6G, PARM1, PC, PCDHA4, PCDHB2, PCDHGB1, PCDHGB2, PCMTD2, PDE11A, PDE7A, PDZD4, PECAM1, PGM2L1, PI3, PIERCE1, PIGR, PLA2G4F, PLA2R1, PLAAT3, PLAAT4, PLCG1, PLCG2, PLEKHA4, PLEKHG2, PLEKHO1, PLEKHO2, PLIN4, PNPLA3, PON3, POU6F1, PPP1R15A, PRELP, PROM2, PROX1, PRR4, PRRT1, PRSS12, PRSS21, PRSS23, PRSS27, PRSS33, PRTG, PSCA, PTGES, PTN, QRICH2, RAB26, RAB44, RAET1E, RARRES1, RASL11A, RASSF2, RASSF5, RCOR2, RGL1, RHBDL2, RHOBTB1, RHOF, RNF122, RNF144A, RORB, RRAS, RTN1, S100A14, S100P, S1PR5, SALL2, SBK1, SCAND3, SCD, SCNN1A, SCNN1B, SELL, SEMA6C, SERPINA5, SERPINB3, SH2D4A, SHANK1, SHC3, SHISA2, SHISAL1, SHROOM1, SKOR1, SLC13A3, SLC16A5, SLC29A4, SLC2A6, SLC35F3, SLC37A2, SLC39A2, SLC6A14, SLC6A16, SLCO2A1, SLIT2, SLPI, SMARCD3, SMCO4, SMOX, SNCG, SNED1, SNTB1, SOCS2, SOCS3, SOX11, SPAG1, SPAG17, SPATA12, SPC24, SPOCK1, SPRR1A, SPRY3, SREBF2, SRPX2, STARD4, STK38L, STOM, STYK1, SWT1, SYTL2, TAP2, TBC1D8B, TCF3, TEAD2, TENM4, TENT5A, TFPI, TGFBR3, TGIF2, TGM2, TGM5, THBS2, THSD7A, TIA1, TK1, TLR1, TLR3, TMEM40, TMEM59L, TMEM86A, TMEM98, TMSB15A, TNFSF10, TNFSF14, TNFSF15, TOX, TP53I11, TRAF1, TREM1, TRIM14, TRIM31, TRIM36, TRPV2, TSNAXIP1, TSPAN1, TUBA1A, TUBB3, TUBB4A, UBA7, USP49, VASH2, VSIR, WDR19, WNT6, YPEL1, ZBED3, ZC4H2, ZFHX2, ZFP37, ZFTA, ZG16B, ZNF10, ZNF184, ZNF195, ZNF23, ZNF250, ZNF260, ZNF286A, ZNF322, ZNF333, ZNF358, ZNF385D, ZNF391, ZNF516, ZNF627, ZNF670, ZNF711, ZNF74, ZNF8, ZNF821, ZNF84, ZSCAN2, ZSCAN23, ZSCAN9

Column: elife-58374-supp1.xlsm-Common_in_3D_0_585-GLT1D1
Genes (494): A2M, A2ML1, AADAT, AARD, ABCA12, ABCC3, ABCG1, ACAT2, ACO1, ACOX2, ACSL5, ACTN2, ADAM11, ADAM12, ADAM15, ADAM23, ADAMTS1, ADAMTS18, ADAMTS4, ADAMTS7, ADCY3, AGAP2, AGFG2, AGPAT4, AGR2, AHRR, ALDH1A3, ALDH3B1, ALS2CL, AMIGO1, AMY2B, ANKRD1, ANKRD13B, ANKRD18B, ANO8, ANXA9, AOC2, APOL3, APOL4, AR, ARHGAP23, ARHGAP4, ARHGEF19, ARHGEF25, ARHGEF39, ARMH4, ARNT2, ATAT1, ATF3, B4GALNT4, BAIAP2L2, BCAS1, BDH2, BDKRB2, BIRC3, BMERB1, BMF, BPI, BRSK2, C1QTNF6, C2orf81, C3, C6orf141, CACNB3, CADM4, CALML5, CAPN12, CARMIL3, CBX2, CCDC112, CCDC18, CCDC40, CCNJ, CD14, CD274, CDH2, CDH24, CDK5R1, CDKN1C, CDKN2D, CDKN3, CDR2L, CEACAM5, CEACAM6, CENPE, CENPV, CFAP263, CFAP65, CHRM1, CHRNB2, CHRNE, CLGN, CLMP, CMTM3, COBLL1, COL1A1, COL4A1, COL5A2, COMTD1, CPVL, CRACD, CREG1, CRHR1, CRISPLD2, CRTAM, CSF1, CSTA, CTXN1, CYRIA, CYTH2, DAPK2, DBN1, DCLK1, DCX, DDAH2, DENND2D, DHCR24, DHRS9, DLL1, DNAAF1, DNAAF3, DNAH7, DNAI1, DNAJC22, DOCK8, DPYD, DRAXIN, DRC3, DRC9, EBP, EDAR, EDIL3, EFEMP1, EFNB3, EFR3B, EGF, EGR2, ELAVL2, EML2, ENG, ENTPD2, ENTPD8, EPHB1, EPHB6, EVL, F2R, F8A1, FADS1, FAM114A1, FAM117B, FAM171A1, FAM171A2, FAM227A, FAM3D, FANK1, FAS, FBLN2, FBRSL1, FBXO15, FCRLA, FDFT1, FGF13, FGF2, FGF9, FGFBP1, FKBP7, FLNA, FLRT2, FUT3, FXYD5, FYN, FZD2, GAL3ST4, GCHFR, GCNT3, GDF11, GJA5, GLI2, GNAT2, GNG4, GNG7, GPC2, GPRC5A, GPRC5B, GRB10, GRM4, H2BC18, H2BC21, HBG2, HCN4, HES7, HEXB, HEY1, HFE, HGFAC, HIP1, HMGB3, HNRNPA1L2, HOMER3, HOXC9, HSD17B14, HSD17B8, HSH2D, IFI35, IGSF9, IL13, IL20RB, IL4R, INSIG1, ITGA1, ITGA7, IVL, KALRN, KCNMB4, KIAA1549L, KIAA1755, KIDINS220, KIF3C, KLF13, KLF7, KLHDC7A, KLHL31, KLHL7, KRT19, KRT79, KYNU, L3MBTL3, LBH, LCE2A, LCN2, LDLR, LGALS9, LGALS9B, LGALS9C, LIPG, LPAR5, LRFN1, LRG1, LRRC17, LRRC27, LRRC49, LSS, LTK, LXN, LYZ, MAB21L4, MACROH2A2, MAD2L2, MAFB, MAP3K12, MAP3K5, MAPK4, MARCKSL1, MAST1, MATCAP1, MB21D2, MCF2L, MDK, MEIS3, MEX3A, MEX3B, MEX3D, MGAT5B, MICAL1, MILR1, MLKL, MMP11, MMP15, MMP2, MPP2, MSMO1, MST1, MTURN, MVK, MYH15, MYRFL, NCALD, NCEH1, NDRG4, NEK10, NELL2, NEURL3, NID1, NKAIN1, NLGN3, NMB, NR4A2, NREP, NSG1, NWD1, OAS1, OAS3, OLFM2, OLFML2A, PACC1, PADI1, PADI3, PALD1, PAPPA, PARD6G, PARM1, PC, PCDHA4, PCDHB2, PCDHGB1, PCDHGB2, PCMTD2, PDE11A, PDE7A, PDZD4, PECAM1, PGM2L1, PI3, PIERCE1, PIGR, PLA2G4F, PLA2R1, PLAAT3, PLAAT4, PLCG1, PLCG2, PLEKHA4, PLEKHG2, PLEKHO1, PLEKHO2, PLIN4, PNPLA3, PON3, POU6F1, PPP1R15A, PRELP, PROM2, PROX1, PRR4, PRRT1, PRSS12, PRSS21, PRSS23, PRSS27, PRSS33, PRTG, PSCA, PTGES, PTN, QRICH2, RAB26, RAB44, RAET1E, RARRES1, RASL11A, RASSF2, RASSF5, RCOR2, RGL1, RHBDL2, RHOBTB1, RHOF, RNF122, RNF144A, RORB, RRAS, RTN1, S100A14, S100P, S1PR5, SALL2, SBK1, SCAND3, SCD, SCNN1A, SCNN1B, SELL, SEMA6C, SEPTIN3, SEPTIN5, SERPINA5, SERPINB3, SH2D4A, SHANK1, SHC3, SHISA2, SHISAL1, SHROOM1, SKOR1, SLC13A3, SLC16A5, SLC29A4, SLC2A6, SLC35F3, SLC37A2, SLC39A2, SLC6A14, SLC6A16, SLCO2A1, SLIT2, SLPI, SMARCD3, SMCO4, SMOX, SNCG, SNED1, SNTB1, SOCS2, SOCS3, SOX11, SPAG1, SPAG17, SPATA12, SPC24, SPOCK1, SPRR1A, SPRY3, SREBF2, SRPX2, STARD4, STK38L, STOM, STYK1, SWT1, SYTL2, TAP2, TBC1D8B, TCF3, TEAD2, TENM4, TENT5A, TFPI, TGFBR3, TGIF2, TGM2, TGM5, THBS2, THSD7A, TIA1, TK1, TLR1, TLR3, TMEM40, TMEM59L, TMEM86A, TMEM98, TMSB15A, TNFSF10, TNFSF14, TNFSF15, TOX, TP53I11, TRAF1, TREM1, TRIM14, TRIM31, TRIM36, TRPV2, TSNAXIP1, TSPAN1, TUBA1A, TUBB3, TUBB4A, UBA7, USP49, VASH2, VSIR, WDR19, WNT6, YPEL1, ZBED3, ZC4H2, ZFHX2, ZFP37, ZFTA, ZG16B, ZNF10, ZNF184, ZNF195, ZNF23, ZNF250, ZNF260, ZNF286A, ZNF322, ZNF333, ZNF358, ZNF385D, ZNF391, ZNF516, ZNF627, ZNF670, ZNF711, ZNF74, ZNF8, ZNF821, ZNF84, ZSCAN2, ZSCAN23, ZSCAN9

Column: elife-58374-supp1.xlsm-Common_in_3D_0_585-SOX11; elife-58374-supp1.xlsm-Common_in_all_3_datasets_0_585-Unnamed_5; elife-58374-supp1.xlsm-Common_in_all_3_datasets_0_585-SOX11; elife-58374-supp1.xlsm-Sheet11-Unnamed_0; elife-58374-supp1.xlsm-Sheet11-Unnamed_3
Genes (180): ABCG1, ACTN2, ADAM12, ADAMTS4, ADAMTS7, AGFG2, ALDH3B1, ALS2CL, ANO8, ARHGEF19, ARHGEF25, ARMH4, ARNT2, ATAT1, B4GALNT4, BAIAP2L2, BDH2, BMERB1, BMF, C2orf81, CACNB3, CADM4, CALML5, CAPN12, CBX2, CCDC40, CCNJ, CD14, CDH2, CDKN1C, CDR2L, CENPV, CHRM1, CMTM3, COMTD1, CRACD, CRISPLD2, CTXN1, CYTH2, DBN1, DDAH2, DNAJC22, DRAXIN, EFNB3, EFR3B, EML2, EVL, F2R, FAM171A1, FAM171A2, FAM227A, FAM3D, FBXO15, FGF9, FGFBP1, FKBP7, FUT3, FYN, FZD2, GNG4, GPC2, GPRC5A, GRB10, HCN4, HES7, HOXC9, HSD17B8, IFI35, IGSF9, INSIG1, IVL, KALRN, KCNMB4, KIAA1755, KIF3C, KLHDC7A, KLHL7, LBH, LGALS9, LIPG, LRRC17, LRRC27, MACROH2A2, MAFB, MAP3K12, MAPK4, MARCKSL1, MAST1, MATCAP1, MCF2L, MDK, MEIS3, MEX3A, MEX3B, MEX3D, MGAT5B, MICAL1, MMP11, MMP15, MMP2, MST1, NCEH1, NDRG4, NELL2, NREP, NSG1, OLFM2, PACC1, PAPPA, PARD6G, PCDHB2, PCDHGB1, PCDHGB2, PDE7A, PDZD4, PIERCE1, PLA2G4F, PLCG1, PLCG2, PLEKHA4, PLEKHO1, PPP1R15A, PRSS23, PTGES, QRICH2, RAB26, RAET1E, RASSF2, RCOR2, RGL1, RHOBTB1, RHOF, RNF122, RNF144A, RRAS, S100A14, SALL2, SBK1, SEMA6C, SEPTIN3, SEPTIN5, SH2D4A, SLC29A4, SLC6A16, SMARCD3, SMOX, SOX11, SPRR1A, STK38L, SWT1, TAP2, TCF3, TEAD2, TGIF2, TGM2, TGM5, THSD7A, TMEM59L, TMEM86A, TMEM98, TMSB15A, TOX, TP53I11, TUBA1A, TUBB3, TUBB4A, VSIR, WNT6, YPEL1, ZBED3, ZC4H2, ZFHX2, ZFTA, ZNF250, ZNF358, ZNF627, ZNF74, ZNF821, ZSCAN2, ZSCAN9

Column: elife-58374-supp1.xlsm-Common_in_all_3_datasets_0_585-Unnamed_2; elife-58374-supp1.xlsm-Sheet11-Unnamed_1; elife-58374-supp1.xlsm-Sheet12-Unnamed_0
Genes (495): A2M, A2ML1, AADAT, AARD, ABCA12, ABCC3, ABCG1, ACAT2, ACO1, ACOX2, ACSL5, ACTN2, ADAM11, ADAM12, ADAM15, ADAM23, ADAMTS1, ADAMTS18, ADAMTS4, ADAMTS7, ADCY3, AGAP2, AGFG2, AGPAT4, AGR2, AHRR, ALDH1A3, ALDH3B1, ALS2CL, AMIGO1, AMY2B, ANKRD1, ANKRD13B, ANKRD18B, ANO8, ANXA9, AOC2, APOL3, APOL4, AR, ARHGAP23, ARHGAP4, ARHGEF19, ARHGEF25, ARHGEF39, ARMH4, ARNT2, ATAT1, ATF3, B4GALNT4, BAIAP2L2, BCAS1, BDH2, BDKRB2, BIRC3, BMERB1, BMF, BPI, BRSK2, C1QTNF6, C2orf81, C3, C6orf141, CACNB3, CADM4, CALML5, CAPN12, CARMIL3, CBX2, CCDC112, CCDC18, CCDC40, CCNJ, CD14, CD274, CDH2, CDH24, CDK5R1, CDKN1C, CDKN2D, CDKN3, CDR2L, CEACAM5, CEACAM6, CENPE, CENPV, CFAP263, CFAP65, CHRM1, CHRNB2, CHRNE, CLGN, CLMP, CMTM3, COBLL1, COL1A1, COL4A1, COL5A2, COMTD1, CPVL, CRACD, CREG1, CRHR1, CRISPLD2, CRTAM, CSF1, CSTA, CTXN1, CYRIA, CYTH2, DAPK2, DBN1, DCLK1, DCX, DDAH2, DENND2D, DHCR24, DHRS9, DLL1, DNAAF1, DNAAF3, DNAH7, DNAI1, DNAJC22, DOCK8, DPYD, DRAXIN, DRC3, DRC9, EBP, EDAR, EDIL3, EFEMP1, EFNB3, EFR3B, EGF, EGR2, ELAVL2, EML2, ENG, ENTPD2, ENTPD8, EPHB1, EPHB6, EVL, F2R, F8A1, FADS1, FAM114A1, FAM117B, FAM171A1, FAM171A2, FAM227A, FAM3D, FANK1, FAS, FBLN2, FBRSL1, FBXO15, FCRLA, FDFT1, FGF13, FGF2, FGF9, FGFBP1, FKBP7, FLNA, FLRT2, FUT3, FXYD5, FYN, FZD2, GAL3ST4, GCHFR, GCNT3, GDF11, GJA5, GLI2, GLT1D1, GNAT2, GNG4, GNG7, GPC2, GPRC5A, GPRC5B, GRB10, GRM4, H2BC18, H2BC21, HBG2, HCN4, HES7, HEXB, HEY1, HFE, HGFAC, HIP1, HMGB3, HNRNPA1L2, HOMER3, HOXC9, HSD17B14, HSD17B8, HSH2D, IFI35, IGSF9, IL13, IL20RB, IL4R, INSIG1, ITGA1, ITGA7, IVL, KALRN, KCNMB4, KIAA1549L, KIAA1755, KIDINS220, KIF3C, KLF13, KLF7, KLHDC7A, KLHL31, KLHL7, KRT19, KRT79, KYNU, L3MBTL3, LBH, LCE2A, LCN2, LDLR, LGALS9, LGALS9B, LGALS9C, LIPG, LPAR5, LRFN1, LRG1, LRRC17, LRRC27, LRRC49, LSS, LTK, LXN, LYZ, MAB21L4, MACROH2A2, MAD2L2, MAFB, MAP3K12, MAP3K5, MAPK4, MARCKSL1, MAST1, MATCAP1, MB21D2, MCF2L, MDK, MEIS3, MEX3A, MEX3B, MEX3D, MGAT5B, MICAL1, MILR1, MLKL, MMP11, MMP15, MMP2, MPP2, MSMO1, MST1, MTURN, MVK, MYH15, MYRFL, NCALD, NCEH1, NDRG4, NEK10, NELL2, NEURL3, NID1, NKAIN1, NLGN3, NMB, NR4A2, NREP, NSG1, NWD1, OAS1, OAS3, OLFM2, OLFML2A, PACC1, PADI1, PADI3, PALD1, PAPPA, PARD6G, PARM1, PC, PCDHA4, PCDHB2, PCDHGB1, PCDHGB2, PCMTD2, PDE11A, PDE7A, PDZD4, PECAM1, PGM2L1, PI3, PIERCE1, PIGR, PLA2G4F, PLA2R1, PLAAT3, PLAAT4, PLCG1, PLCG2, PLEKHA4, PLEKHG2, PLEKHO1, PLEKHO2, PLIN4, PNPLA3, PON3, POU6F1, PPP1R15A, PRELP, PROM2, PROX1, PRR4, PRRT1, PRSS12, PRSS21, PRSS23, PRSS27, PRSS33, PRTG, PSCA, PTGES, PTN, QRICH2, RAB26, RAB44, RAET1E, RARRES1, RASL11A, RASSF2, RASSF5, RCOR2, RGL1, RHBDL2, RHOBTB1, RHOF, RNF122, RNF144A, RORB, RRAS, RTN1, S100A14, S100P, S1PR5, SALL2, SBK1, SCAND3, SCD, SCNN1A, SCNN1B, SELL, SEMA6C, SEPTIN3, SEPTIN5, SERPINA5, SERPINB3, SH2D4A, SHANK1, SHC3, SHISA2, SHISAL1, SHROOM1, SKOR1, SLC13A3, SLC16A5, SLC29A4, SLC2A6, SLC35F3, SLC37A2, SLC39A2, SLC6A14, SLC6A16, SLCO2A1, SLIT2, SLPI, SMARCD3, SMCO4, SMOX, SNCG, SNED1, SNTB1, SOCS2, SOCS3, SOX11, SPAG1, SPAG17, SPATA12, SPC24, SPOCK1, SPRR1A, SPRY3, SREBF2, SRPX2, STARD4, STK38L, STOM, STYK1, SWT1, SYTL2, TAP2, TBC1D8B, TCF3, TEAD2, TENM4, TENT5A, TFPI, TGFBR3, TGIF2, TGM2, TGM5, THBS2, THSD7A, TIA1, TK1, TLR1, TLR3, TMEM40, TMEM59L, TMEM86A, TMEM98, TMSB15A, TNFSF10, TNFSF14, TNFSF15, TOX, TP53I11, TRAF1, TREM1, TRIM14, TRIM31, TRIM36, TRPV2, TSNAXIP1, TSPAN1, TUBA1A, TUBB3, TUBB4A, UBA7, USP49, VASH2, VSIR, WDR19, WNT6, YPEL1, ZBED3, ZC4H2, ZFHX2, ZFP37, ZFTA, ZG16B, ZNF10, ZNF184, ZNF195, ZNF23, ZNF250, ZNF260, ZNF286A, ZNF322, ZNF333, ZNF358, ZNF385D, ZNF391, ZNF516, ZNF627, ZNF670, ZNF711, ZNF74, ZNF8, ZNF821, ZNF84, ZSCAN2, ZSCAN23, ZSCAN9
